Paper: PMC12550012 (part 1 of 2)
Gene lists read by software from the paper's tables and supplementary files (Rummagene). Names were converted to human gene symbols, whatever the organism studied; row order is not kept.

Column: 41597_2025_5964_MOESM2_ESM.xlsx-sup_table2a_deleterious-Gene_info
Genes (1765): ADAM2, EIF2AK4, OR51G2, WRN, POLG, SLC25A32, LATS2, SERPINB8, WDR33, SACK1H, ZNF541, CTH, PTPRB, TSC2, SLCO1C1, PRRC2A, FSD1L, FAT2, ZNF646, MVB12A, PARP12, FBXO36, FGL1, NECTIN4, SETBP1, PSMB11, DUOXA1, SPTB, SRP72, POMT1, GRID2, PTPRF, HAVCR2, PHRF1, PLK4, CBY2, MAST4, SAXO4, SGCA, CUX1, SLC4A4, DIP2B, LTBP1, SLC38A11, BMP8B, CAPN13, IFT38, SLC39A2, TGM5, HTR1E, ADIPOQ, TYK2, MAN2A1, SYNE1, IFNGR1, SLC30A5, CIMIP2A, KRT26, ZNF169, ANGEL1, PTCH1, SPATA16, TOPAZ1, ABCD4, ABCA9, BCR, MYBL2, SLC17A8, RFX7, ERCC4, VWA7, CYP2A13, GOLGA3, USP21, HADHB, PDZD7, FPGS, MOAP1, TTC3, CUL9, FGG, ESPNL, LONP1, SFI1, SPRY4, TIRAP, KCNU1, TEP1, CYP4F3, ODAD1, ZNF404, ST7L, PEX1, XIRP1, AP5Z1, FKBP5, ZSCAN30, OPLAH, LRIT2, TPO, FLT4, CALHM1, EML1, FAT4, QRICH2, POLQ, IGFL1, TNK2, LIPJ, DPYD, NPHP3, CDC42BPG, CST11, PRF1, KIDINS220, GAA, SIGLEC1, CCL1, GCNT1, TCF3, C1QBP, UMODL1, CLDN3, NAV2, SLC22A14, DAB2IP, NDRG1, GPSM2, NEIL1, PDZRN4, PCARE, ABCB6, PCDHB11, NAPRT, FBN3, SPINT4, SERPINA1, MCM4, CPA3, AKAP6, SLC47A2, PIK3C2B, CR1L, ADAMTS2, ABCA4, OR5H2, SPTAN1, IL17RD, DOCK6, PEX6, SULT1C3, DDHD1, RTBDN, OR51V1, MATN3, TMEM255B, TSSK3, EPB41L4A, CNTN6, SH3TC2, HCAR1, TCIRG1, HIP1R, NBPF3, CD109, EPHX1, AGER, NEU4, COQ6, MYBBP1A, GRK4, COL3A1, GPT, OR52A1, SLF2, UBA7, USP6, SCNN1A, UGT2B7, SEZ6L2, RIN2, DOK7, FBXO43, RAX2, CLIC5, SSTR5, CAPN12, MAVS, CYP4V2, MEGF8, DNASE1L3, CLEC10A, COL12A1, PAMR1, MICAL3, C2CD4C, DVL2, YY1AP1, ABHD5, ULK4, DNAH9, CFAP74, FRMPD2, RAB21, GLI1, NRG3, SEC31B, TBXAS1, PDE11A, DUSP5, CMYA5, TSEN54, TBC1D31, ADAM22, IFT81, CUL7, TUBB1, CCDC102B, MYO18B, CIDEA, ALPK1, MAG, PIGN, MYOF, CD3G, PKD1, EML2, ALDH4A1, CYP2F1, ENTPD4, SLC47A1, PTPN23, KRT75, THSD7B, ERAP1, SEPTIN14, VCAN, CLCNKB, MS4A13, SULT2B1, PREX2, ADGRL3, GLB1L2, GRID2IP, CUBN, UTP20, TNFRSF11B, SIGIRR, RNF39, HTT, FERMT1, SPATA31F1, ADGRA3, LOXHD1, NDUFA9, VWA2, ADGRA2, UTP6, COL5A2, FBXO40, STAT5A, BLTP2, POLM, FUT2, ATP13A5, MYO15B, FGF22, KIF2C, MACF1, RSPH6A, OR4D9, RASSF4, RGS22, ST6GALNAC5, TRIM46, RAPGEF3, NGEF, IRF5, PC, RUNDC3B, CSGALNACT1, EFCAB5, DCSTAMP, SPEF2, ACAT2, LBR, ELF1, SPINT1, KRT81, RASAL1, DDRGK1, HOMER2, FAM149A, ATP8B1, TPCN2, PKP3, ACR, OR4B1, ZFAT, CTRC, CSMD2, ITGA8, RFC4, TBX5, COQ5, C2CD3, CYP7A1, HPS5, CCT6B, TIAM2, ACTR3C, PARP15, TMEM132B, SLA2, SP7, CCHCR1, KIAA1614, VRK2, OR8D4, EVI5, ALDH3B1, ADD1, DSP, COL15A1, AUTS2, SETX, ATP10D, ACO2, SLC14A2, LMOD2, FAM171A2, DMRT3, ZNF175, GRHPR, GIPR, CAMTA2, FXYD4, MTMR14, ADAMTS14, SREBF2, WDR38, DPH1, TMEM260, SLC2A7, IGHMBP2, GALR2, MITD1, MSH5, VIPAS39, ANKZF1, FSCN2, BPIFA3, RGL1, MYH6, LPIN3, PRIMPOL, ADAM7, LRP2, FBP2, HK3, BRD10, MDC1, SLC26A2, LBP, FLNC, MAP7D1, NBN, ATXN7, SCUBE2, CCDC142, COL16A1, CPZ, RGS12, SMC5, CNTNAP4, MUS81, DNAAF11, GSG1, MYO5B, WNT10A, VEGFC, WDR17, SLC26A1, SLAMF1, TDO2, ABCC6, AK7, TMPRSS7, NEB, APOD, MTNR1A, TG, OR6C75, ACBD5, TRPM8, TRIM22, GAL3ST3, DHTKD1, AOX1, TMEM222, PLA2R1, SZT2, TAS2R14, SLCO1B1, BEST3, ACCSL, POGLUT3, ACADS, FANK1, TLR1, GHR, CHRND, PLEKHG5, RFC1, FCRLB, GSDMA, DEFB119, MDGA1, ZNF665, FSCN3, VPS13B, PALMD, H1-7, PRKCH, DRC5, OTOF, HAL, PLA2G7, EFCAB7, GNRHR, MYH2, CD5, OR2H1, MYH15, SULT1C2, LRP1B, GALNT16, ZNF268, ZNF19, VWA8, DIP2A, ANXA9, LTK, PNPLA7, IGDCC4, NAT2, ABCA10, ZPBP, DDX19B, PCDHAC1, SYNE3, USHBP1, NUCLEOLIN, IL2RB, OR51I2, BPIFB4, TYR, KNOP1, PDYN, MYLK, SERPINB9, CCDC27, MTARC2, ALKBH2, CKAP2L, PM20D1, DSC3, KIF23, USP54, MCM8, CHGA, SI, CTSB, SYNPO2, FILIP1, CAPN10, CCDC81, GADL1, KL, SGK1, MIIP, ALG10B, SH3BP4, KLK12, NTRK3, ITPRIP, CCDC42, GAK, DSG3, AIFM2, BRAT1, MYO16, CDC25B, GEMIN5, SEZ6, SDCBP2, KIF1C, SLC17A1, ZNF561, CFHR2, TSR3, CNOT12, SMTNL2, IFT56, RPS6KC1, A1BG, ANO3, IFIH1, ODC1, CPT1B, PRUNE2, NUP214, POLI, RD3, NPR3, RAD51C, DSG1, CRISP2, LRRC43, DLGAP5, PIGW, UBE4B, TPMT, PASK, MYO6, MYT1, UBXN11, SHC2, GJB4, PCK2, MAN1B1, QARS1, FERMT3, GBE1, GANC, VPS16, SERPINF1, SNX1, XRRA1, PLEKHG2, LECT2, EPRS1, RNF103, STYXL2, ALG12, MYH14, MTUS1, NPAT, GGA3, LTBP2, UBQLN3, FREM1, ICAM1, ARMS2, KRT19, MFGE8, STING1, MCEE, GAS2L2, PCDHA1, MC1R, CHD6, TEKT2, PLCL1, TAP1, IGSF10, NWD2, BCO1, DUSP15, WDFY2, TRPM4, IP6K2, ZSCAN26, ANKS6, SLX4, STPG4, RTN3, INSR, ITSN1, CD36, FYB2, BRD4, EFCAB13, FAH, VCAM1, NDUFA10, NECTIN3, FCSK, PPM1N, SMPDL3A, APOE, SLC30A10, TAF1C, MLH1, MKI67, FAM169A, GDA, TECPR1, PLXNB2, GIMAP8, OR51B5, NLRP4, SLCO2A1, TEX38, MRTFA, HYAL4, FRZB, NMBR, CD34, GALC, TESMIN, MED12L, NAGS, PLIN2, FOXM1, KRT13, ST18, OPTC, PDX1, OR5I1, CPVL, MPP3, ZNF644, KIAA0586, CDHR1, MTHFR, WASHC4, TTLL12, FAT1, MSTN, CRAMP1, BOC, TTLL9, HAUS5, NLRP9, C2orf81, LGALS3, KIF18B, ZPBP2, MMP20, ACACB, LRPPRC, ZNF808, SLC7A14, MRI1, ITGB4, PIWIL3, DMPK, CFTR, PYGL, ATP8B4, STEAP4, LRP8, CARMIL2, CD300C, DMP1, NDRG4, FANCM, CRYZL1, FANCL, BTN2A2, PTH2R, VARS2, MAP4K2, COL9A2, ADAMDEC1, MYH1, FCER1A, RIGI, CBR4, ROR2, CRMP1, TBC1D2, SLC34A3, TTR, KRT3, RAB11FIP1, OR6S1, TRMU, ADRA1A, ABCF1, PMEL, TANGO6, CYP2B6, ZFR2, DDOST, ELSPBP1, SLC24A4, PTCHD3, RDH12, TECPR2, RPGRIP1L, ETFB, TREH, RTN4RL1, TGM7, CLIP1, IRS1, ADH7, PTPN13, DIS3, BSG, MFSD12, RRP1B, MANBA, WDR72, UNC45B, RAD51B, PRMT2IP, MYO3A, CASP7, CLN3, CYP2C18, ACAD11, SUCLG1, TBC1D9B, TRAT1, ALG8, NDST4, ITIH1, PHGDH, WWOX, OCA2, KDR, CEP152, ZSWIM2, NEBL, OR4C15, DNM2, DYM, COL6A3, NLRP14, CYBRD1, WSCD1, DENND3, WNK4, SDHAF4, PPARGC1B, CYP3A5, AKR7A2, CYP2A7, VWA3B, ADGRV1, MPND, TAS1R2, TTC38, IQGAP2, MFSD6L, SERTAD4, POLG2, RPS6KB2, DLG1, BSND, IL17RB, PRR35, ABCB1, SLC6A18, L3HYPDH, BCL2A1, MST1R, PDLIM3, SCML4, CCN6, PCSK1, UTP4, BDP1, SHANK2, PLCD4, TMC8, GTF2H4, GRIN2A, KCNE2, HLA-C, BBS9, ATP10B, ZFHX3, SP110, SVIL, PIGR, VEPH1, ECI2, TYRP1, PKHD1, LAMB2, STEAP2, COL4A4, RPAP1, ETV4, NPFFR1, BRIP1, CAPN2, MCM10, SLC4A5, SLC17A5, RAD54B, MROH7, ABCB8, DYSF, ETFA, ATP6V0A2, TNC, ADAMTSL3, DCHS1, G6PC2, ART3, ZNF607, HERC3, ENPP1, MAP4, TCTN1, IL16, NIPAL1, UNC45A, NWD1, PLAT, CCDC127, DNAJA4, COX15, FAT3, SH3TC1, PIGT, HSD17B14, OR6V1, ARHGAP9, PRKAR2A, KIAA0513, EGFLAM, KCNMB3, TAF1L, ANO10, PHLDB3, CHIA, CACNA1H, SGCB, CNTN4, ROS1, OR10Z1, ANK1, ACSM3, PDLIM5, SLC26A7, CNGB1, CARD14, EPHA10, CSRP3, ABCC2, ADAMTSL4, TCN2, EPHA2, KIF21A, FANCD2, CYP26A1, KIF6, FIRRM, LDLR, BRICD5, GPR107, NMUR2, GCDH, GUCA2A, PSMB8, SPTA1, GBP1, NDUFV3, KIF2B, PCDH15, TMEM43, P3H3, TMEM181, ZMYND10, PLA2G2D, CPOX, TNS3, AOAH, GFM1, IFT122, HADH, FAAH, DTNA, ZNF225, WDR35, LRRC34, ITIH3, PAH, KLRF1, IDH1, GPI, NEXN, P2RX5, CREB3L2, ATG7, RNF6, TAS2R9, DTHD1, GPC1, LEMD1, FASTKD2, MYOM1, TEKTL1, TAAR1, FMNL2, SLC26A6, TRIM26, DEAF1, BMS1, PIP, GAL3ST2, PLTP, LIPG, SORBS1, MMS19, TRAPPC11, AKAP13, P2RX4, AQP7, CDHR2, DOCK8, EPX, ADAMTS13, KCNG4, XYLT1, APC2, AHNAK, TRPA1, IL23R, AARS2, ZNF317, DEFA4, PLBD1, MCM2, WFS1, TIMELESS, SORL1, NSG1, FABP7, TEKT5, GLT6D1, CDH1, KNL1, MAPK8IP2, SCN3A, CCDC191, MYBPC1, TRAP1, MROH9, BTNL2, C8A, PFAS, SHROOM3, KATNIP, PAPPA, PHLPP2, ENGASE, SMCO3, PDGFRA, PAK5, EXOC1, APRT, KIF26A, SLC7A2, APOBEC4, TLR3, NPHS1, CFD, TMCO6, KRT74, SLC22A10, SNX25, MOK, COL14A1, ANKK1, TSACC, SLC13A2, RIOX2, CHD1, EPHA8, ACAD10, CBY1, GATA6, ZNF276, GJB7, UBR3, SVEP1, KDM3A, BBS5, CCDC174, DUOX1, USP53, CYP4A22, IRF6, PLEKHO2, ACKR1, RDH11, GSDMC, FAN1, ZNF513, DAB2, SEMA3C, CTRL, MYO9A, CALCOCO1, PGBD4, GLDN, LCA5, SLC35G1, APBB2, C7orf57, ELK4, PCDH12, NTMT2, CIB4, MBL2, MRPS5, CASP14, NCOA3, CSNK2A3, CDK18, COMP, FKTN, MASP2, SLAMF8, KIF18A, FOXA3, SPEG, APOL1, CCSER1, UGT2A3, DUSP23, ASPN, PNRC1, TAAR6, THADA, DSG4, CNTRL, PLA2G3, PRSS12, TMPRSS4, SELPLG, MPHOSPH8, IL17RA, AGL, TAS2R8, HDAC5, SYNRG, PIK3C2G, BLVRA, SLC26A4, CLDN20, SMYD1, RPL3L, MACC1, ATP7B, OR2M4, SCRG1, ACOT13, MYO5C, AMACR, ERCC8, HSPA1L, COL6A6, ACP7, COL18A1, MOGS, SUOX, SPATA6, CFAP58, CLPTM1, MYBPC3, SYNE2, GDF9, PALB2, CCDC141, CEP170B, OR10H3, NSMAF, CFAP43, ABCA3, OR8D1, NEO1, FCN1, TNS4, IL11RA, SLC22A1, ZFYVE26, MYH13, PDILT, OR5F1, PRSS48, HMMR, GLT8D2, BRCA1, AKR1E2, LRP1, PKHD1L1, PCSK6, STIM1, SERINC2, INPP5B, SLIT3, LAMB1, COL4A3, OR13F1, DGKD, NLRP5, ADAMTS5, FCER2, EXOC4, SNCAIP, LY6G5B, DPP7, OR2H2, EPS8, NCOA7, SPMIP2, SYT8, TLR10, DIS3L2, CC2D2A, OR56B4, LMNA, LMF1, CALML3, PBX3, OR2C1, NPHP4, NLRX1, CYP26B1, PTK2, FCN2, PRDM4, SEMG2, ATP6V1B1, OR2B3, RSPH1, HR, SLC5A9, MYL5, PARP1, TTN, CPA2, SPPL2C, KCNK18, SCN7A, ANKLE2, OR6A2, BLK, C5, PKP1, HABP2, TEX47, ITGA3, HFM1, IQGAP3, SH3BP2, SLC38A6, OR7A17, SELENOO, OR4D6, OGG1, RET, COQ9, NCKAP5, PITPNM1, CRCT1, BST1, ANXA11, POLK, UGT2B11, CCDC15, PCTP, C8B, ANKS3, PLB1, RECQL, GLI2, SNRK, RNF148, SIRT4, PIK3R6, SLC38A8, IGFLR1, XDH, ADAM17, CELSR1, TRPM6, BPHL, HPSE2, OR4L1, TBX10, CD74, MMP11, CTSF, GPR151, COQ8B, ABCC11, NRG1, SLC7A8, NEU2, POMGNT1, APOH, UNC13D, TSR1, RPP40, STOML2, COLEC12, PIEZO1, SLC28A2, EXO1, NHSL3, OBSCN, PALM3, PARD3B, TMPRSS2, CTNNAL1, TOR1AIP1, MEP1B, TNFAIP6, C7, PTPRZ1, PAOX, OR10V1, KMT2E, OSBPL1A, ZNF732, SACS, PRMT9, MMP14, LHCGR, COL5A1, EXT2, ADAM19, PARP4, TRIM45, ACE, CFAP57, TARBP1, SPTBN5, FER1L6, KREMEN2, MAP4K1, SYNC, CFHR5, C3orf18, HELB, PRR3, IL24, TMEM176B, GABRA6, HDAC4, TBC1D32, IL1RAP, NR1H4, FOS, COL5A3, CYB5R2, NCF4, OR4X1, BAG3, NOD1, SLC22A9, FANCC, MRGPRX4, ZNF256, CYP11B2, POLR1H, MYO1E, GPRIN3, PYGM, TRAPPC9, KRT5, UGGT2, ADAMTS1, NUP153, ALDH7A1, ABCC1, ZNF543, ABCC3, CLDN16, ABCA2, BMPER, CMA1, LIPI, MX1, SYCP1, SLC22A4, MROH2B, CYP3A4, DNASE1, STYXL1, CHAT, SPAG17, PROKR2, TAAR5, ALX3, CYP19A1, PPID, CD163L1, NOC2L, TGM6, EFL1, SRGN, PLOD3, TULP4, CHRNA5, ZC3H6, PTPRR, CA6, SLC6A20, IFI35, B4GALNT3, WSCD2, CHPF2, VPS53, CCDC88C, GARIN5B, CBLC, ARRDC4, GCAT, DSE, AXL, MRPL22, FCRL3, TCF7L1, NAALAD2, HMGXB3, EXOSC8, KRT40, SPATA17, CELSR3, ACLY, SLC22A5, TNFAIP3, CYP4B1, ARID4A, BCLAF1, HYOU1, NHERF1, PYHIN1, TNNT2, ASPM, SUCLA2, RSPH14, KCNH6, ITGAE, HRC, IFT74, COG1, ARHGEF28, ALPP, HMCN1, SEC14L3, ERI2, DNAJC30, THBS1, FANCA, CEP290, DLG5, FANCI, ZNF419, BTD, TRPM1, PINX1, PEX11G, AKAP3, HRG, PGAM2, MYO1C, TMEM169, TTLL11, CFAP206, IDH2, LGR4, GNA14, ALPK3, OR51S1, AP1S3, SLC3A1, CGNL1, LRGUK, SLC34A1, CCDC171, PRAMEF12, NOS3, CIB2, SYNJ2, PCM1, RIMS2, OR52E2, STK36, CYP24A1, IL1R2, PTCH2, DRC2, KRT6B, ASCC3, MYPN, NR2E3, CEP120, MTHFD1L, TMPRSS15, THSD7A, ACOX2, MLXIPL, IFT27, HSPG2, CRYBB3, SLC7A13, FAM186A, NPSR1, LRSAM1, FRMD1, CHRNA9, MAP1A, GPX2, FMN1, ZC3H14, OSMR, GTF3C1, DRC7, CPNE6, WDR11, ZNF577, MYO15A, CLTCL1, SIGLEC12, H1-6, KRT16, RASA1, SOAT1, CAPZA3, MLPH, CAPS2, BCO2, PROKR1, IL17B, RHBDF2, SPNS3, SLC44A2, GPANK1, MLC1, RIMS1, CNBD2, DNAJC13, DEUP1, LYST, USPL1, GALNT12, ELOA2, IL38, MUC4, DNAH2, SPG11, SLC22A16, ADCY6, ACP6, CR2, EVC2, MESD, POT1, RRS1, LRRFIP2, SAMD12, ABCA7, CELA1, OTOR, GSR, CHTOP, PDPR, STX2, CIMAP1C, EDAR, SLC5A4, BOLA1, GSN, FZD10, TENM4, NOC3L, P2RX7, SLC35G2, TMC3, ENTREP3, IFNAR2, PAX4, ANKFY1, KRT77, SEPTIN10, CYP4F11, ZAN, F5, ZNF155, TPSD1, CILP, GPNMB, DXO, RHCE, SLC22A24, PAK1IP1, NUP98, TRIP11, CYP4F2, GPRC6A, LAMA5, ANKMY1, CLSTN1, TMEM184A, LGALS2, SAXO1, TBC1D4, CABP2, SMYD4, TENM3, BCAS1, BICC1, TTLL2, USP8, PODXL, ZC3H3, MOCS2, INPPL1, TPD52L3, OR5M9, SEC24D, CMKLR1, NEIL2, TEKT1, OR1J2, SERPINI2, GEMIN4, HES3, NOTCH4, REV3L, FARP2, CSF2RB, ERICH6, S1PR3, ARMC6, FYCO1, ZSCAN12, USH2A, GZMK, ZC3HC1, PATJ, PDGFRB, HHLA2, RTTN, IQCE, CLPS, ZNF559, ISX, PIGC, SCFD2, SLC2A1, HPX, SPMIP7, NXNL1, KRTAP26-1, CYP27A1, LAT2, MYO1A, THBS2, RIOK2, ARHGEF10, AGTR1, TMEM175, LAMC3, FHOD3, GLP1R, SCN10A, VWF, TRAK1, SLC10A2, QSOX2, RIC8B, GRID1, PLK2, CDH3, GLI3, TMT1B, DYNC2H1, TCAP, ZNF212, RIN1, SLCO1A2, TREML4, PRX, SRMS, TGM2, SMPDL3B, CPNE1, P3H1, IL17F, NLRP10, CLDN8, F11, OR52A5, MKS1, RSPO4, ITGAD, TLDC2, MIA3, UGT2B10, UBQLN1, ZBTB24, SLC45A2, ENG, TEX9, URB2, UNC13B, OAS3, KIF20A, LRBA, CFB, CLCN2, OR51B6, HTRA3, PDIA4, IFNL3, ABCA5, PKD1L1, MEGF6, RAD1, PCSK7, SMTN, PRSS55, SUMF2, CRELD1, SVOPL, GRXCR2, LTN1, OR5B17, AIRIM, RSPH4A, LOXL2, APOA1, PER3, RRH, FARP1, DLAT, LAMA1, SPMAP2, SKIC3, ANKRD44, LGR5, ALPK2, POLE, RGP1, IL22RA2, DHRS7C, ASAP3, LMOD3, TOP3A, TRIO, ALKBH8, MAN2B1, GPALPP1, UVSSA, CYP3A43, PKN3, PTPN14, ADPRHL1, PIBF1, PIGX, ZNF804A, ODR4, TMC6, TRIOBP, MEGF10, MUC6, MMP9, KIF1B, LAMB3, SLC12A3, TMEM38A, DBH, SURF6, BHMT, IFT80, TAS1R1, CTNNA3, CSMD3, CHST8, CNKSR3, KIAA1217, F3, BCAM, CECR2, TEX36, ZNF836, SLC6A13, GBGT1, OR5K3, HTR2A, PPP6R1, CPT2, ODAD2, GPR37, RBM46, NOL8, EVC, HAS1, CHAF1B, BMP3, SDHB, HCLS1, DNAH7, PER2, LSG1, DAP, TJP2, KNTC1, CETP, ZNF860, TMCO5A, GRB7, AMPD3, DCST1, GZMB, ZDHHC4, LIPE, CMKLR2, IGF2R, OR10A7, COL7A1, NBAS, B4GALNT2, LIMCH1, WHRN, MCM7, RGS11, OR52N4, SLC17A9, IGFALS, DLEC1, IFITM5, GTPBP10, CDH23, SLC2A2, CLEC11A, FAM171A1, CNTN2, ATP10A, COMMD1, TINAG, ACVRL1, ROBO3, ITGB6, RNF135, H6PD, CEP41, HFE, ITSN2, GHRL, GPR158, ATG4B, FHDC1, RELN, NUP188, NOTCH3, PLXNA2, TTC7A, ALOX15, HLA-F, FRY, NCF2, ERAP2

Column: 41597_2025_5964_MOESM2_ESM.xlsx-sup_table2a_deleterious-Unnamed_3
Genes (1752): HSPA1L, SLCO1B1, OR5I1, CD109, ADD1, GIPR, NOTCH4, RGS22, DOK7, TTR, CNTN6, OR4D9, OR6V1, RAD54B, PCSK6, WRN, PRRC2A, SLC44A2, SYCP1, KIF1C, DSG1, AKAP6, SPAG17, POLG2, SCN10A, CARD14, NTRK3, MAG, BCAS1, TAF1C, OR6C75, SGCA, CDH3, ACVRL1, PIGT, WDR11, LTN1, RAB21, OBSCN, SYNE2, ACOX2, PAMR1, DUSP15, VEGFC, C1QBP, MMP14, PALMD, RAD51C, HAS1, SPEG, GAL3ST3, FANCM, DPH1, OR2C1, PDIA4, OSMR, SPNS3, SLC39A2, TESMIN, PKHD1L1, RNF6, POMT1, GPSM2, CRYZL1, UGGT2, GZMK, OR13F1, SLC2A2, DUSP5, POLR1H, BCL2A1, WWOX, HDAC5, KIF26A, YY1AP1, MIIP, NBN, MFSD12, GNA14, SH3BP2, RECQL, ZNF404, HSPG2, SLC26A4, GGA3, MMS19, GRK4, SCN3A, PARP12, ANKLE2, COL6A6, ABCA9, PM20D1, SLAMF8, RPGRIP1L, NMUR2, CD36, ABCC1, FRY, DNM2, STING1, POLI, CLPTM1, SLCO1C1, ENTPD4, SLC45A2, CSMD2, RTN3, ANO10, SPMIP7, PLIN2, CCDC15, ST6GALNAC5, ART3, SLC35G1, LTBP2, PCDHAC1, CDH1, ABCC2, NEB, PLK2, PALM3, ZNF175, TSEN54, PCDH15, ALDH7A1, PAK1IP1, SORL1, BRD4, MAN1B1, DHRS7C, GCAT, RFX7, CELSR1, ZPBP, TNFAIP3, SMPDL3A, KIF23, SHROOM3, ZNF276, MAP4K2, SLC38A8, FAM171A2, TBC1D32, GCDH, LIPE, FAT1, GTF2H4, DNAH9, MX1, MICAL3, MYH14, SCN7A, KCNE2, IL1RAP, FCER1A, NOC3L, CAPN13, UNC13D, FAAH, LDLR, TNNT2, BRCA1, ABCD4, PYGL, LIPI, COL4A3, ACE, CMKLR2, BDP1, SP110, RBM46, CGNL1, ABCB6, ABCB1, LRP1B, OR10A7, CUBN, EFCAB13, PARP1, DRC5, SH3BP4, TIAM2, OR51S1, ARRDC4, CYP2B6, AARS2, CDK18, CPNE1, WSCD1, SLC22A1, SLC25A32, MRPS5, FCSK, BTN2A2, TMEM38A, ANKRD44, LSG1, ASAP3, CMKLR1, RET, PROKR2, CIB4, COMMD1, SYNE1, TCN2, C7, HCAR1, MROH7, CD5, ZC3H3, MRGPRX4, MS4A13, COX15, MYO18B, CAPN10, BAG3, MACC1, DVL2, EML2, ABCA2, PDILT, KIF1B, ITGA8, MED12L, ALX3, DSP, MST1R, B4GALNT3, PRMT9, HELB, HAUS5, STYXL1, CCN6, MYO6, TBC1D9B, TRPM6, MDGA1, OR6A2, DDRGK1, RIN2, ACKR1, GLDN, C7orf57, IFNGR1, GOLGA3, ACO2, SLC22A16, TMEM132B, CUL9, RSPH14, CASP7, DIS3, HADH, TMC3, IP6K2, ADAM7, EPHA8, SDHB, LMF1, NEU2, XDH, COL7A1, HAVCR2, TGM2, HDAC4, ANKZF1, DLEC1, ROR2, PDE11A, MMP9, PTPRF, BCLAF1, UNC13B, DEUP1, HPX, EIF2AK4, AKAP3, MCM7, ITGA3, IQGAP3, PDGFRA, REV3L, HMCN1, HSD17B14, SLC34A1, GLI1, CSGALNACT1, C3orf18, GLI2, PTPRZ1, CHST8, LMNA, GPR151, TRIO, ETV4, AIRIM, LOXHD1, SZT2, RNF148, SLC24A4, FRZB, GLT8D2, ABCA5, TOP3A, CHIA, SERTAD4, CHPF2, HAL, PHLDB3, OR4D6, CCT6B, GRB7, ULK4, TREML4, H6PD, PLA2G3, GALR2, SRP72, FXYD4, DNAJC30, TEKT1, PIBF1, MOCS2, KIF20A, SHANK2, SYNE3, NOTCH3, PIWIL3, MTMR14, TPCN2, SREBF2, TMEM222, SLC26A2, ENG, WNK4, CFD, CYP3A4, CHTOP, ADAMTS14, FILIP1, AK7, ENGASE, FABP7, CLIP1, SLC26A1, TCAP, PPM1N, IFT81, CBR4, ACBD5, ICAM1, TYK2, SUOX, HCLS1, MAPK8IP2, CEP152, COL3A1, ITGAD, ACSM3, MYLK, HR, FSD1L, TBX10, OR8D1, TNK2, LRIT2, KCNU1, OR2B3, ZAN, CHD1, LEMD1, SMYD1, ZNF225, OR52A5, CCHCR1, ABCC6, PARP4, DSG3, IL11RA, TULP4, SLC47A2, ELK4, C2CD3, ADH7, PTPRB, KRT16, SNX1, OR1J2, NCKAP5, MYBBP1A, OR7A17, TMEM255B, PLXNA2, NSG1, EPHA2, NLRP10, THSD7A, OPLAH, PLB1, SPINT1, RPAP1, MYO1A, RSPH4A, DAB2, DMPK, PREX2, FKTN, PALB2, SEPTIN14, P2RX4, COL4A4, STEAP4, ADAMTSL4, PCSK7, DNASE1L3, QSOX2, IFI35, MROH2B, FMNL2, HOMER2, COL18A1, SPMAP2, RNF103, WDFY2, WDR33, RPL3L, MITD1, USP21, FERMT1, AGL, ODAD2, DCSTAMP, CACNA1H, CBY1, TRIP11, TCTN1, SERPINF1, DRC7, PCDHA1, ZBTB24, DEAF1, GFM1, CLCN2, LIPJ, ITSN1, NUP153, DHTKD1, SMC5, SCML4, ANKS3, KIF2C, MYH2, OR10H3, CD74, AHNAK, PLEKHG2, NCOA7, TANGO6, ATG7, NOD1, GRID1, TUBB1, CMYA5, FAM171A1, ODC1, ADGRL3, ISX, CYP4B1, ERICH6, MYH1, ATP6V0A2, ANK1, RFC4, SLC28A2, PASK, TNS4, LGR4, CLCNKB, TAS1R1, FYCO1, RAPGEF3, MPP3, SVEP1, ACP6, NAALAD2, IL1R2, GRID2IP, UNC45B, LMOD2, TEKT5, TRIM45, ABCC11, ZFHX3, PIGC, SMTN, PTPN14, KATNIP, PLAT, CFAP58, LRP2, MYOM1, CNBD2, ZSCAN30, FBP2, ASPM, STPG4, MFSD6L, BLTP2, TOPAZ1, MTARC2, THBS1, PPP6R1, ATP10B, DRC2, SORBS1, APOH, ARMS2, SLC34A3, TOR1AIP1, MMP11, WFS1, COL9A2, FRMPD2, CIB2, IDH2, ERCC8, PPARGC1B, ST7L, OR2H2, PIK3C2B, MLXIPL, CC2D2A, RD3, CRISP2, GPALPP1, KIF6, MLC1, GSDMA, ADAM19, ROBO3, ACLY, SLCO1A2, SACS, CHRND, QRICH2, COQ9, CIMAP1C, SRMS, FGL1, CFTR, TRPM4, PROKR1, G6PC2, TTC7A, C2orf81, ZSCAN26, DPYD, CAMTA2, BEST3, ACADS, ZNF212, BRIP1, PKD1, HMGXB3, IL17RB, ITIH3, AGER, PRR35, PAOX, TAAR6, TRAPPC11, MYT1, USP54, APOE, IL24, CSF2RB, DAP, TEX47, GPNMB, SLC4A4, TSR3, TRAK1, MTUS1, CBY2, MYH15, FHOD3, EDAR, WNT10A, RFC1, GLI3, RSPH1, CLDN16, LOXL2, ACOT13, HES3, SAXO1, EPX, NDUFA9, ZNF561, BCR, NHERF1, GPX2, NPAT, CYP2A7, TGM7, BCAM, SPATA16, ATP8B1, ARHGEF10, LAMB1, CHRNA5, TBXAS1, KNOP1, BBS9, OSBPL1A, TMCO6, ALOX15, UBE4B, DXO, CNTN2, TIRAP, IL22RA2, KIAA0586, SLC22A10, SIRT4, OR4C15, COL14A1, POLE, CSMD3, SIGIRR, TIMELESS, MEGF6, MLH1, SGCB, SMTNL2, GTF3C1, OR52A1, CAPN2, GALC, ZNF317, LYST, FAN1, SIGLEC1, PRDM4, SAMD12, GAK, LGALS3, PKP1, CLIC5, EXO1, SELENOO, AKR7A2, TRAPPC9, ITGB4, ERAP1, DOCK8, CALHM1, ALG12, MEGF10, OR2M4, SLC13A2, FANCD2, NR2E3, STIM1, F11, MAN2A1, BHMT, LTK, ADPRHL1, ZNF804A, UNC45A, GHR, ADAMDEC1, SCFD2, CYP27A1, KRT13, COMP, IFT56, TMPRSS15, NR1H4, SCUBE2, SLC12A3, TMC8, DTHD1, PER3, PBX3, DLG5, IQGAP2, CALML3, UVSSA, ZC3H6, TAS2R9, SULT1C2, MCM4, ATXN7, CETP, COQ5, ATP10D, IDH1, LGALS2, MYOF, XRRA1, NPHS1, ANKK1, TBX5, DLAT, CYB5R2, IFIH1, PRR3, CPNE6, CYP7A1, MCM8, VWA8, GRXCR2, OR4L1, MYO1E, TRIM46, SP7, MTHFD1L, NCOA3, ACAD10, CMA1, SLC7A13, OR4B1, FMN1, SPTAN1, GJB4, PEX6, TREH, KDM3A, GEMIN4, NDRG1, SEPTIN10, HTR1E, PDLIM3, KCNMB3, CCDC191, RGS11, CYP4A22, DUSP23, SLC6A20, FERMT3, CA6, SEC31B, ADGRA3, GBGT1, KNTC1, SPEF2, WDR17, UBA7, CCDC102B, ZNF644, F3, ALG10B, TRAT1, PDYN, MRTFA, WDR72, IL16, C2CD4C, SIGLEC12, LAMA1, SLC30A5, FCER2, MYBL2, LGR5, DGKD, DAB2IP, H1-6, TTLL11, PLOD3, ANKS6, ESPNL, EXOSC8, PCTP, ADGRV1, TEKTL1, TRAP1, SLC2A1, RIMS2, HK3, FOXA3, DIP2B, ABCF1, SLC38A11, GABRA6, DNAH7, ALDH3B1, LY6G5B, VIPAS39, NEIL1, TBC1D4, NPHP3, RAD1, SLC22A14, PGAM2, KLRF1, CCL1, NBPF3, VPS13B, DNASE1, LPIN3, TAF1L, NOC2L, ANXA11, ARHGEF28, CIDEA, ODAD1, DTNA, SETBP1, SLC10A2, VWA3B, C5, LRBA, OR51B6, MACF1, CLEC10A, ZNF543, PLEKHO2, FANCC, NEU4, TECPR1, CYBRD1, NAGS, SEC14L3, TTLL2, SERPINA1, USP53, BCO1, KRT74, HIP1R, SI, PKN3, STOML2, LAT2, HPS5, IRS1, ATP8B4, GRHPR, ABCB8, CCSER1, GRIN2A, NDRG4, NCF2, USPL1, TAAR1, P3H3, TCF7L1, NGEF, C8A, ZFR2, IL23R, ACAT2, SEMG2, KIAA1217, DEFA4, OR4X1, SMCO3, P2RX7, DCST1, MDC1, EXOC1, GHRL, SLC14A2, KMT2E, HFM1, IFT74, ANKFY1, GAS2L2, LRSAM1, GPC1, LCA5, CAPN12, CDC42BPG, CCDC174, TRPM1, CEP170B, TRIOBP, IQCE, ADIPOQ, THBS2, EPS8, GARIN5B, OR10V1, ZFYVE26, ASCC3, KCNG4, UBXN11, SLF2, ZSCAN12, SPTB, PHLPP2, ZNF860, UTP4, HTR2A, GUCA2A, HYOU1, SLCO2A1, LECT2, MUC6, TECTA, NPHP4, SPMIP2, SLC6A13, CEP290, SNRK, CYP2F1, SULT1C3, MFGE8, ZPBP2, CPT2, CNGB1, CTH, RSPO4, ALG8, LAMB2, ADAM2, PSMB11, EPHA10, LONP1, NUP214, GPRIN3, ALPP, SCNN1A, TEKT2, TAAR5, FBXO40, LMOD3, APOBEC4, IL17RA, FOXM1, COL5A1, PEX1, LTBP1, TAS2R8, ZNF577, VWA7, GPT, HTT, FANK1, SPATA6, ACP7, RAX2, TTC38, CIMIP2A, ETFB, SFI1, IFT27, BSG, DNAJC13, THSD7B, CECR2, CRELD1, GCNT1, AP1S3, SLC22A9, PIGX, FPGS, AMPD3, CCDC81, OR51I2, POLG, SLC26A7, SLC22A24, EML1, PDGFRB, ZNF808, KNL1, GPANK1, FKBP5, SLX4, NUP188, PRKCH, ENTREP3, ELF1, DSC3, OCA2, CFHR5, PKP3, CRMP1, KRT6B, SLA2, PHGDH, TEX38, RRS1, TINAG, CDH23, GSG1, MYBPC3, PFAS, CRCT1, CYP4V2, EXOC4, RAD51B, DDX19B, APRT, PRX, ITGAE, SPTA1, ITGB6, ADAMTSL3, PODXL, CASP14, PHRF1, CSNK2A3, FIRRM, FAM169A, SLC17A5, CNTRL, FSCN3, NXNL1, ZSWIM2, WSCD2, IRF6, PATJ, CHD6, UBQLN3, SURF6, BLK, CNTN4, LAMB3, DLG1, ZNF19, SLC3A1, TENM3, CFHR2, MKI67, RPS6KB2, LRP8, MRI1, IL17RD, FRMD1, PARP15, ARID4A, CFB, BRICD5, XIRP1, TG, TMEM175, TTLL12, TMEM43, PDLIM5, CBLC, UGT2B11, GBP1, MTNR1A, COL12A1, SEZ6L2, ODR4, RIOX2, ECI2, TNC, WDR35, MMP20, KIF2B, MYO5C, CD163L1, MBL2, COLEC12, PARD3B, APC2, LRPPRC, CDC25B, PRSS48, DOCK6, USP6, RUNDC3B, TECPR2, ZNF646, ST18, TRPM8, CPA3, SERPINI2, GRID2, LIMCH1, TMEM169, MOGS, HYAL4, PDZRN4, HFE, OR51B5, FANCI, SERPINB9, P3H1, NOL8, TGM6, GAL3ST2, ZNF419, SERINC2, DDOST, GLP1R, OR5B17, DPP7, PLCL1, OTOR, GDA, ABCA3, ATP6V1B1, NPSR1, NTMT2, SYT8, NECTIN3, UGT2A3, PDPR, MCM2, SNCAIP, EGFLAM, PRKAR2A, SVOPL, IFITM5, ACACB, LAMA5, ATG4B, FCN1, SUCLA2, PSMB8, FLT4, MYBPC1, OR5H2, PC, ALPK3, RSPH6A, ZNF268, WASHC4, HLA-C, UGT2B7, MSTN, NRG1, DLGAP5, CYP4F11, FAH, CCDC27, AUTS2, PPID, SH3TC1, ABCA7, RHCE, THADA, MLPH, INPPL1, ACTR3C, KIDINS220, SDHAF4, TGM5, FBXO43, STX2, IFT38, IL17B, BSND, ZNF607, EFCAB5, TEP1, RNF135, CLDN3, SLIT3, GEMIN5, FGF22, BTD, ADAMTS5, HRC, CTRC, PIK3R6, SEZ6, EVC2, FREM1, USH2A, ZNF665, SUMF2, OR10Z1, NDUFA10, OR2H1, CNOT12, RASA1, NSMAF, VWA2, CST11, ALKBH8, DDHD1, USP8, CAPZA3, IGFALS, URB2, COL5A2, TTC3, PAX4, BST1, ZNF559, TMPRSS4, CILP, ARMC6, PITPNM1, TPO, AKAP13, MESD, GTPBP10, ANO3, KLK12, BOC, CYP26B1, CELA1, FGG, RRP1B, FARP1, ZNF836, SLC17A1, AIFM2, L3HYPDH, AMACR, GALNT12, EFCAB7, TMCO5A, MAVS, CUL7, NAV2, FAT3, A1BG, MAST4, TYR, TNFAIP6, FASTKD2, CD34, CCDC142, BMP3, HABP2, GATA6, MCM10, PAPPA, HADHB, PIEZO1, MAN2B1, TDO2, PCARE, NUCLEOLIN, SEC24D, CD300C, COQ8B, POGLUT3, CLDN20, STAT5A, CYP11B2, GBE1, KL, ADAM22, LATS2, SYNC, SLC5A9, HPSE2, UGT2B10, DBH, TENM4, TTLL9, DIP2A, KRTAP26-1, BRD10, CTSF, ADAMTS13, MYO9A, TEX36, SLC6A18, ADGRA2, CCDC141, CUX1, TMPRSS7, OR6S1, RGL1, KREMEN2, TPSD1, RAB11FIP1, TMEM176B, ABHD5, RELN, NEBL, TSR1, STEAP2, CFAP43, TPD52L3, RGS12, NHSL3, ERAP2, SLC30A10, KRT26, NEIL2, LIPG, TEX9, FUT2, PTH2R, EVI5, ZC3HC1, LBP, MAP7D1, DEFB119, DENND3, UTP6, MYH13, TBC1D2, LBR, SLC22A5, COL16A1, NAT2, PMEL, CYP4F2, ABCA4, SKIC3, RASAL1, C8B, MEP1B, SLC5A4, ITPRIP, NECTIN4, DNAH2, ACR, POLQ, ITIH1, TSC2, CABP2, TMEM181, HLA-F, CREB3L2, SAXO4, APOD, FYB2, SLC4A5, CHRNA9, MYO16, NDUFV3, MYO15A, RPP40, OR5K3, CHAT, TMC6, F5, KRT81, NAPRT, TLR3, GLB1L2, GDF9, SVIL, UBQLN1, TRIM22, IFNL3, POMGNT1, VCAN, LHCGR, SLC38A6, DMP1, DYSF, ZNF513, B4GALNT2, MYO3A, MOK, SELPLG, ADRA1A, IL2RB, PTPN13, RPS6KC1, MAP4, SLC2A7, NPR3, PAH, HTRA3, TAP1, BPHL, CFAP74, TMEM184A, RIN1, PRF1, KIF18A, VEPH1, MEGF8, MYO15B, ASPN, BCO2, CTSB, MANBA, HHLA2, ELOA2, GPR37, LRRFIP2, UBR3, KRT3, DYM, CYP4F3, AXL, ALPK2, MRPL22, GNRHR, GPI, PNPLA7, LRGUK, NBAS, NDST4, HERC3, VWF, KCNH6, CLTCL1, CYP19A1, ANXA9, GALNT16, CYP3A43, ANKMY1, SRGN, RIMS1, KRT5, FBN3, IGF2R, APBB2, CYP26A1, SULT2B1, WDR38, ADAMTS2, PCDHB11, TLR10, PLA2G2D, COL15A1, SLC17A9, TMPRSS2, VPS16, BOLA1, CYP2C18, ALKBH2, VCAM1, PLEKHG5, BTNL2, TJP2, GAA, DNAAF11, CR2, SMPDL3B, SYNJ2, GZMB, PLCD4, AOX1, SPRY4, PYGM, TTN, DCHS1, BLVRA, FAM186A, ABCA10, PDX1, COL5A3, NLRP9, LAMC3, CYP2A13, SLAMF1, ZMYND10, STK36, ADCY6, TCIRG1, XYLT1, KRT40, MPHOSPH8, MIA3, AOAH, CLEC11A, IGHMBP2, CSRP3, OR5F1, EXT2, ELSPBP1, SPG11, PNRC1, TRIM26, CCDC88C, TLR1, VARS2, CTNNA3, COL6A3, BPIFA3, PLA2G7, PIGN, NMBR, RIC8B, PTCH1, DMRT3, BPIFB4, ATP13A5, MROH9, ENPP1, NIPAL1, SMYD4, PEX11G, SLC7A2, SLC47A1, PCM1, FCRLB, TSSK3, IFT80, MAP4K1, UTP20, APOL1, IGSF10, TARBP1, MASP2, TNFRSF11B, FHDC1, NOS3, AGTR1, PLK4, CRYBB3, PRIMPOL, ZNF256, OR56B4, NLRP14, ZFAT, CNTNAP4, CPA2, CCDC127, ALDH4A1, CLN3, KDR, KIF21A, RGP1, CCDC42, ALPK1, GPR158, INPP5B, ZC3H14, MUC4, COQ6, FZD10, GPR107, OPTC, RTTN, BICC1, CD3G, SYNRG, SLC17A8, UMODL1, KIAA0513, KRT75, SPATA31F1, TRMU, CTNNAL1, DIS3L2, PKHD1, PRMT2IP, TMT1B, FANCA, DYNC2H1, SOAT1, IGDCC4, EPB41L4A, SSTR5, BMPER, INSR, IGFLR1, CFAP206, KCNK18, USHBP1, DUOX1, VRK2, IFT122, TAS2R14, CRAMP1, PRAMEF12, PRSS55, SACK1H, NEO1, PTK2, ZNF169, PRUNE2, NWD1, MAP1A, FSCN2, PKD1L1, NPFFR1, ZNF541, TMEM260, SPINT4, PTPRR, NLRP5, PYHIN1, TAS1R2, SUCLG1, SGK1, NUP98, SH3TC2, HRG, EPRS1, FCN2, MYO1C, RIOK2, OR52E2, TLDC2, POLK, IL38, ATP10A, PTCH2, H1-7, GANC, RTBDN, WHRN, PAK5, MYL5, GSN, MYPN, PIGR, PDZD7, NWD2, CARMIL2, FOS, IL17F, ABCC3, SNX25, SPPL2C, KIF18B, KIAA1614, FANCL, ERCC4, TSACC, OTOF, CTRL, S1PR3, OR52N4, FAM149A, VPS53, SETX, FER1L6, CPZ, OR51G2, BRAT1, POT1, CAPS2, CFAP57, AP5Z1, SPATA17, PTPN23, SEMA3C, RNF39, SYNPO2, PLXNB2, LRRC34, DSG4, GSDMC, SLC7A14, APOA1, PGBD4, PRSS12, SLC22A4, RRH, AQP7, COG1, ARHGAP9, ADAMTS1, SHC2, GIMAP8, CR1L, DSE, CCDC171, CYP24A1, EVC, BMP8B, PIGW, RDH11, RTN4RL1, MYH6, FLNC, CDHR1, ITSN2, TPMT, FARP2, GPRC6A, RASSF4, IRF5, CLDN8, MPND, MTHFR, CLSTN1, NLRX1, PLTP, MKS1, SPTBN5, ZNF155, POLM, MUS81, PCSK1, EPHX1, CHAF1B, LRRC43, CALCOCO1, GLT6D1, DNAJA4, RDH12, CHGA, OR5M9, CELSR3, ANGEL1, HMMR, GSR, IGFL1, BMS1, NCF4, DUOXA1, ACCSL, PIK3C2G, CPOX, ERI2, MYO5B, CEP120, AKR1E2, GADL1, TBC1D31, ETFA, SLC35G2, ROS1, PTCHD3, SLC7A8, PLBD1, CEP41, NEXN, ADAM17, OGG1, FBXO36, RHBDF2, CYP3A5, PCDH12, CDHR2, P2RX5, MCEE, NRG3, ZNF732, ZDHHC4, PCK2, TNS3, NLRP4, RIGI, MATN3, SCRG1, FAT2, ATP7B, MVB12A, CKAP2L, OAS3, LRP1, PLA2R1, SERPINB8, CPVL, TRPA1, PER2, CLPS, OR51V1, GJB7, FCRL3, FAT4, MOAP1, KRT77, PIP, OR8D4, ACAD11, TYRP1
